Gene lists read by software from the paper's tables and supplementary files (Rummagene). Names were converted to human gene symbols, whatever the organism studied; row order is not kept.

Genes (10): PRDX6, FOXF1, PGAM1, PAK5, SMAD7, PROM1, PTGS1, ADGRB3, UBTD1, SLIT1
Column: 12864_2025_11699_MOESM2_ESM.pdf-0-1Gene

Paper: PMC12090697
